Paper: PMC8932546
Gene lists read by software from the paper's tables and supplementary files (Rummagene). Names were converted to human gene symbols, whatever the organism studied; row order is not kept.

Column: JEM_20212045_TableS2.xlsx-Sheet1-Unnamed_1
Caption: test antibody (x axis). Red dots indicate immunoreactive proteins (z > 5) presented in **Table S2**  lists human proteoarray hits for 7-176 antibody cross-reactivity to human proteins  Click here for additional data file
Genes (12): KCNRG LENG1 LGALS1 LGALS3 LGALS8 PDGFB PPIE SERPINB5 STIP1 STUB1 TTC1 XIAP
